Paper: PMC3130195
Gene lists read by software from the paper's tables and supplementary files (Rummagene). Names were converted to human gene symbols, whatever the organism studied; row order is not kept.

Column: v1.xml-Table_2-Gene
Genes (43): APAF1, BAD, BAX, BCL2, BCL2L11, BID, BIRC5, BNIP3L, CASP2, CASP3, CASP4, CASP6, CASP8, CASP9, CHUK, DFFA, FADD, FASLG, GZMB, HELLS, HRK, IKBKB, IKBKG, IRF3, IRF4, IRF5, IRF6, LTA, MAP2K4, MAP3K1, MAPK10, MDM2, MYC, PRF1, RIPK1, TNFRSF1A, TNFRSF21, TNFRSF25, TP53, TP73, TRADD, TRAF2, TRAF3

Column: v1.xml-Table_3-Gene
Genes (19): CD4, CXCL8, HLA-DRA, HLA-DRB1, IFNA1, IFNB1, IFNG, IL10, IL11, IL12B, IL13, IL2, IL3, IL4, IL5, IL7, TGFB1, TGFB2, TGFB3
